Paper: PMC10886605
Gene lists read by software from the paper's tables and supplementary files (Rummagene). Names were converted to human gene symbols, whatever the organism studied; row order is not kept.

Column: cells-13-00342.nxml-Table_1-Gene_Name
Genes (11): AGR2, APP, CD44, CD55, CORO7, NAGLU, PLSCR1, POLR3D, RBMS2, RIOK1, VPS45
